Paper: PMC3438052
Source: Rummagene, which extracts columns of genes from supplementary tables. Genes are given as human symbols even where the study used another organism, and not in the table's order.

Column: 1756-8935-5-6-S3.xlsx-Sheet1-Unnamed_3
Caption: is the association of these modifications with regulation of gene expression. For example, the H**3**  Additional file 3 Sites of ASHM and their distance to corresponding annotations  Click here for file
Genes (15): NAP1L5 KLF14 NDN AXL GRB10 TP73 DLK1 PRIM2 MCTS2 KCNK9 LRRTM1 ZNF331 DLGAP2 ZDBF2 GNAS
